Paper: PMC12599361 (part 1 of 2)
Gene lists read by software from the paper's tables and supplementary files (Rummagene). Names were converted to human gene symbols, whatever the organism studied; row order is not kept.

Column: IRNF_47_2581506.nxml-Table_3-Biomarker
Genes (5): CD69, CCL5, CD28, MIF, ICAM1

Column: IRNF_A_2581506_SM9226.xlsx-Table_S1-Supplementary_Table_S1_Genes_differentially_expressed_in_different_immune_cell_types_between_patients_who_experienced_acute_kidney_injury_or_not
Genes (309): LRRN3, NKG7, RPL22, MAML2, TBCB, ARHGEF1, TUBA4A, IFITM2, CD27, CD63, LDLRAP1, ARHGDIA, PFN1, RPL5, S100B, CCL5, C1orf162, HLA-DPA1, TMEM243, LIMD2, ARPC5L, HLA-A, ARHGAP45, CAPN2, FLNA, RPS28, RCAN3, MATK, FCGR3A, LBH, DUSP2, TGFBR3, BTG1, IL7R, PTPN18, ITM2A, CAMK4, H1-2, ARHGEF18, RPS19, MT-ND6, CD81, SERPINB6, MT-ND4, H1-4, NPM1, SPINT2, P4HB, RPS8, LAIR2, RPL34, TGFBR2, ANXA5, CD7, IL32, HSPA5, HLA-DRA, GIMAP4, ATP8B2, CAST, S1PR4, PYHIN1, PCED1B, GSTM1, PIK3IP1, DENND2D, STOM, TIPE2, EIF3E, PTP4A2, ACTN1, ANXA6, TMEM123, RPL35A, LTB, CYTIP, LEF1, CALR, APOBEC3G, CX3CR1, RPL39, H3-3B, TXNIP, IKZF1, HLA-DRB1, SH3BGRL3, GZMH, NCR3, SERINC5, DDIT4, CASP1, RPS21, S100A4, DDX5, CXCR4, SLC7A6, SYNGR1, NELL2, PLCG1, DUSP1, HLA-DQA1, UBC, SLC15A4, EMP3, USP11, ACAP1, KLRB1, KLRD1, IMPDH2, SNX9, SYNE2, PLAAT3, NDFIP1, CTSC, CHMP7, PGGHG, EFHD2, S100A6, NOSIP, TYROBP, CD74, LGALS1, PRSS23, LCP1, OXNAD1, CCR7, RPL7, NDUFB7, ICAM3, SCP2, TCF7, AGTRAP, CLEC2B, ZEB2, SRGN, HSP90B1, SARAF, ISG20, PABPC1, ADGRG1, ACTN4, JUN, ITK, ITGB1BP1, SELL, PPIB, BIN2, PPP1CA, YWHAQ, GSTP1, CORO1B, GIMAP8, HSPA8, PRF1, MYC, TMC8, HOPX, ITGA6, RIPOR2, CD55, AHNAK, NHERF1, RGCC, EEF1B2, LAG3, ATM, DGKA, IL16, MT-ND5, SLC38A1, PPP2R2B, APLP2, RPL37, RNF44, CCNL2, GRAMD1A, ANXA1, SCML4, SLAMF7, MYL12B, PASK, KLF13, CIAPIN1, CD99, EEF2, PDIA3, LFNG, NAP1L4, FKBP11, TAGAP, GNG2, BCL9L, LDHB, GNLY, TRABD2A, RETREG1, RSRP1, ID2, NT5E, NCK2, RPL32, MT-ND3, RABGAP1L, LSP1, UBB, CD248, FOXP1, S1PR1, GZMA, CARS1, PRDX3, TAGLN2, SEMA4D, BACH2, SNRPA, CFL1, SMAP2, H1-10, PDE3B, CTSW, ITGB2, FGFBP2, RPL36, H1-3, AIF1, PPP1R15A, VAV3, RPS27L, EMB, FCRL6, BCL11B, TXK, ISG15, CST7, H4C3, SPON2, F2R, TNFSF8, ZNF683, PLEK, SATB1, ETS1, RPS29, FUS, ZFP36, HLA-DPB1, GIMAP1, CCL4L2, TMSB4X, EEIG1, CNST, GIMAP6, TGFB1, GNAS, PIK3CD, BAX, ARMH1, RPLP2, CYBA, FCMR, MAL, CALM1, RGS10, RPS26, CLIC1, TLN1, EIF1, JUND, SLC1A7, KLF6, NFKB1, TMIGD2, RPS10, FKBP5, CISD3, THEMIS2, PTMS, APMAP, SEPTIN7, RPS5, DCK, MSN, C12orf75, RPL9, ALOX5AP, HLA-DRB5, GZMB, ST3GAL1, EIF3L, IFI27L2, B2M, KLF2, GZMK, LEPROTL1, NAP1L1, ZFP36L2, GIMAP7, RPS13, HLA-C, MYL6, GLIPR1, RASGRP2, CMC1, CD69, ANXA2, ABLIM1, CISH, GIMAP5, IRF1

Column: IRNF_A_2581506_SM9226.xlsx-Table_S1-Unnamed_4
Genes (287): GNLY, NMUR1, MT-ATP8, RGCC, S100A6, SCP2, MYBL1, HSPA8, ACTN4, PIK3IP1, IFITM3, FCGR3A, SBNO2, PRSS23, SARAF, ABLIM1, USP36, MGST3, SSH2, HLA-DRA, RORA, NFKB2, CARS1, KLRB1, GLIPR2, LTB, CD27, C11orf21, SMAP2, CD74, LDHA, CAP1, TCF7, EFHD2, UCP2, CALM1, ACTN1, RPSA, MT-ND5, PLEK, HLA-DRB5, RGS10, ARID5B, MAML2, FCMR, SRRM2, NFE2L2, HCST, ZC3HAV1, NR4A2, CD248, ARID5A, CORO1B, LYST, EEF1B2, EMB, IMPDH1, BCL3, RPLP2, ISG20, SATB1, EMP3, KMT2E, CD55, REEP5, BTG2, RACK1, PATL2, EIF3L, NDUFB7, RPS4Y1, USP11, PIK3R1, MAL, PDE3B, CTSC, OASL, SPON2, H1-4, CD81, LCP1, S100A11, CAMK4, RPS27L, RPS10, TMSB4X, GSTP1, IRF1, CBLB, CX3CR1, ANXA2, HLA-DPB1, EIF3E, SH2D2A, MYO1G, ANXA5, DUSP2, NFKB1, ARHGAP9, MT-CO1, ADRB2, AHNAK, RPS5, RPL9, LAIR2, MT1E, TXK, MYL12B, CITED2, ATM, S100A10, CCL4, PDCD4, TLN1, DSTN, NKG7, AUTS2, NUCB2, LEPROTL1, IL7R, AKNA, FCRL6, PIM2, ADGRG1, TYROBP, MCOLN2, SH3BGRL3, FOXP1, RPL7, CLIC1, ALOX5AP, H1-3, S100A4, MAF, BACH2, TMSB10, KLF6, TMEM123, VIM, PSMA1, IL32, ACAP1, NELL2, GZMA, RPL13A, RELB, H1-2, PFN1, TBX21, CTSW, MYC, IL27RA, BTG1, PASK, ACTB, H1-10, HLA-DPA1, METRNL, AIF1, DGKA, RPL4, STAT3, CD52, NAP1L4, ARHGEF1, RNF19A, CALR, SSBP4, CAST, RPS3A, CNOT6L, CCNL2, MT-ND4, CCL5, TENT5C, HLA-A, KLRG1, YBX3, EIF2A, MT-ND1, XCL1, CCNI, SLC2A3, CISD3, CD99, MYL12A, APOBEC3G, SOCS3, CD7, C12orf75, HLA-DQA1, CASP1, HLA-DRB1, YWHAQ, CD63, PIM3, SELL, NOSIP, COG5, TGFBR2, RBM38, RCAN3, RPS26, LSP1, LDLRAP1, EEF1A1, REL, LGALS1, PABPC1, SLC38A1, PDE4D, HNRNPA1, DENND2D, FGFBP2, LRRN3, CCR7, ITGB2, NFKBIA, RPS13, S100B, PYCARD, XBP1, JUN, FYN, NCR3, RPL5, FLNA, ENC1, PSMB9, OXNAD1, TXNIP, GZMK, ITGB1, GPR65, ETS1, RHOH, HOPX, MSN, ZNF683, GZMH, DHRS7, IRF2BP2, PTMS, RPS6, DDX3Y, CISH, FBL, TSPAN2, MT2A, XCL2, GLRX, KLRD1, MCUB, AOAH, RPS16, LEF1, MAP3K8, PLAAT3, JUNB, CREM, ARMH1, SF1, RASSF5, SYTL3, TRABD2A, ITM2A, EIF4B, BAX, ANXA1, CDC42EP3, SLC38A2, PRKX, LIMD2, EEF2, TESPA1, TIGIT, EIF3F, IFITM2, FXYD5, RAP1B, DNAJA1, EOMES, THEMIS2, SLA2, H3-3B, PPP1R16B, TKT

Column: IRNF_A_2581506_SM9226.xlsx-Table_S1-Unnamed_9
Genes (153): BRD2, ARL4C, CCL5, HLA-B, RIPOR2, ATP8B2, TNFAIP3, RPL4, GSTM1, BAX, CD99, RPS26, TMEM238, GIMAP8, IKZF1, CXCR4, CD69, EIF1, SEMA4D, ANXA1, GZMA, MYC, KLF13, CTSW, TXNIP, SLFN5, TAP1, SLC38A1, STK4, MT2A, CISH, GIMAP5, CST7, KLF2, S1PR4, EEIG1, FKBP5, MT-CO3, ANKRD44, OXNAD1, ID3, NELL2, ZFP36, MT-ND5, ACTN1, FGFBP2, CCND3, TXK, PPP1R15A, KLRB1, LPAR6, DUSP1, JUN, GZMH, H1-2, DDIT4, SLA, FHIT, PRKCH, BTG1, PDE3B, RPL26, FCMR, CAMK4, GIMAP4, LEF1, TMC8, ACAP1, SMAP2, H1-10, AAK1, MT-ND3, EFHD2, IL17RA, BPTF, LDLRAP1, TPT1, CYTIP, GBP5, TAPBP, S1PR1, NKG7, CELF2, H4C3, CCR7, RPS27L, PRDX3, GNAS, THEMIS2, TSPAN14, GIMAP6, H1-3, DGKA, DDX5, PIK3IP1, RPLP1, KLF6, STAT1, CHMP7, SEC62, SLC38A2, LFNG, CENPK, TUBA4A, RHOH, H1-4, ARHGEF18, TGFBR2, PIM1, RGCC, MKNK2, RASGRP2, LBH, TAGLN2, KLF3, PCSK7, ITGA6, SH3BGRL3, SELL, NUDT2, LAIR2, MRPL36, PCED1B, BCL2, RETREG1, ITK, MT-ND2, FOS, BACH2, TIPE2, RNF149, JUND, IL7R, GPR183, MT-ND1, BCL11B, ICAM3, DCK, RSRP1, TMEM131L, IRF1, FUS, DENND2D, MT-ND4, GIMAP7, UBC, SERPINB6, EEF1D, RPS4Y1, RPS19, C14orf119, ZFP36L2, HSPA8

Column: IRNF_A_2581506_SM9226.xlsx-Table_S1-Unnamed_13
Genes (196): S100A10, CXCR4, CCND3, CST7, DDIT4, NKTR, IFI16, PITPNC1, JAK3, UBALD2, LAIR2, ZC3HAV1, THEMIS2, LEF1, KMT2D, CRYBG1, DDX21, IRF1, CDC42EP3, MKNK2, RPS19, HIVEP2, CD81, MAZ, SOCS1, RPS27L, BBC3, BTG1, KCNA3, MBD2, SP100, PRKX, SRRM2, ELMO1, UBE2Q1, PRRC2B, ARID5B, TMEM131L, S100A4, RHOH, JUN, RPS4Y1, PPIB, EEF2, ACAP1, ARID1B, IKZF1, BAX, RPL36A, CCR7, GIMAP5, SERPINB6, S100A6, ATXN7, SSH2, H1-10, FKBP5, NKG7, TXK, RPS2, ADAM10, MRPL36, ITK, ANXA2, MT-CO1, PDK1, TGFBR2, TCF7, JUND, TMC8, CD55, UBE2M, FOXO1, ZFP36L2, RASA3, ANK3, CAMK4, BCL11B, BCL3, JUNB, CCL5, DYRK2, CTSW, GPRIN3, SEMA4D, GRK2, MYC, HLA-A, CYTIP, RPL28, BATF, SMCHD1, DGKA, H1-3, STAT3, PDE4D, HLA-B, GZMB, PIM2, H1-2, RBM25, PAG1, BPTF, BOD1L1, ILF3, SPG7, MT-ND2, RPL7, CX3CR1, RPS26, ABLIM1, PDE4B, CYTH1, CD74, NUDT2, SH3BGRL3, BRD2, PDE3B, DDX3X, HECA, MT-ND5, EIF2A, COG5, GZMA, NCOA1, ARID5A, FBRSL1, DUSP2, ATM, NCK2, CALM1, CD69, GBP5, BTG2, SLC2A3, SFPQ, MT-ATP8, ARHGAP15, SESN3, SBNO2, STK4, AIF1, GSTM1, GZMH, WIPF1, BACH2, MYCBP2, EMP3, NFKBIZ, KMT2E, CBLB, TKT, PRDM1, RPLP1, SLC38A1, ICAM3, SOCS3, KMT2C, FHIT, HSPA8, ITGA6, CREM, CCNL1, SP110, OXNAD1, KLRB1, PABPC1, ETV6, SATB1, KAT6A, ARHGEF1, SMAP2, LGALS1, SYTL3, BAZ1A, CRTC3, RPS20, RPL26, ACTN1, HIF1A, SLC38A2, FOXP1, EML4, EFHD2, S100A11, LDHA, PIM1, KLF2, LTB, NUCB2, CENPK, H1-4, MLLT6, RPL13A, MGST3, AKNA

Column: IRNF_A_2581506_SM9226.xlsx-Table_S1-Unnamed_18
Genes (241): EPSTI1, H1-3, HLA-DRB5, RPS18, IER2, MT-ND4L, CYP1B1, MYOF, ITGB2, PTP4A2, HLA-E, PER1, GBP1, CSDE1, PSMB10, MT-CO1, CD44, MYADM, FCER1G, EIF4G2, TMA7, SLA, ROGDI, MT-CO3, RPS28, CSF3R, CALHM6, ICAM3, RPS3, TIMP1, SLC38A2, GBP2, PLD3, UBXN11, WASHC2A, CNBP, S100A8, SECTM1, SH3BGRL3, RPS26, RPL34, S100A12, CD300H, APLP2, RRAS, MT-ND3, ECE1, EGR1, MYH9, CD1D, MT-ND6, F13A1, P2RY13, HEBP2, RPS10, RPS24, LYZ, MX1, ACTN4, MT-CO2, SLC8A1, SIRPB1, PPDPF, RPL39, B2M, PTPRE, RPS9, RPS2, MSN, NRG1, POLR2L, ZFP36, UBE2L6, STAB1, JAK2, CCDC18, ID2, RPL37, CCL5, ADISSP, CEBPD, PSMB9, CTSL, SERPINA1, FCGR2C, LRRK2, GBP5, TNFSF10, STAT1, CDKN1A, ARL6IP5, DPYSL2, FCGR3A, MT-ND2, SIGLEC14, FYB1, BEST1, MT-ATP6, NUDT2, COTL1, GADD45B, FOLR3, TTC39C, TSC22D3, CDKN2D, HLA-B, USP15, KLF10, MCEMP1, CD36, PRKCB, NAMPT, HLA-F, RPL23A, IFITM2, RPS3A, RASSF4, HLA-DPB1, BTG2, PSME2, FBP1, KLF6, DDX5, UBE2Q1, SRGN, CD93, H1-4, IRF1, UBL5, RPL32, VAMP5, CPVL, HRH2, CYP27A1, OLFM1, RPLP1, RNF149, MT-ND1, LILRA6, IFITM3, VNN2, LGALS3, DUSP1, JAML, CASP1, ZFP36L2, RBP7, DOCK8, AHNAK, CUX1, LITAF, ALDH1A1, FCN1, RNPEP, RPL36, H1-10, PRELID1, SOD2, GIMAP7, PLAAT4, PLAC8, PSAP, STK17B, FCGR1A, HNRNPC, CD300E, MT-ATP8, GAPDH, GBP4, HNRNPU, YME1L1, TMEM176A, CAPG, SH3BP5, ACCS, CX3CR1, HLA-C, RPS21, NFKBIA, CLEC12A, CDA, TAP1, SIK3, FXYD5, CD52, APP, MS4A7, WASHC2C, PPIB, ITGAL, ST14, PADI4, CES1, NQO2, FOS, BIN2, GCA, CEBPB, MBD2, DNLZ, RGS2, JUND, PIM3, HLA-A, NCF1, SIGLEC10, PPP1R15A, ANXA6, MTSS1, MT-ND4, OST4, TMEM176B, LYST, CLEC2B, HMOX1, MLEC, ANPEP, SERF2, FOXN3, LAP3, LST1, JUN, LCP1, LSP1, RGS18, CDKN1C, FCGRT, RPL17, RPS29, MT-CYB, PLBD1, LTA4H, SCO2, MT2A, PIK3AP1, PTGES3, ATP5ME, WARS1, RHOB, APOBEC3A, ASGR2

Column: IRNF_A_2581506_SM9226.xlsx-Table_S1-Unnamed_22
Genes (483): GPATCH11, SRPRB, LAIR1, VEZT, CDC37, PLCD1, MTLN, NCF1, MAP3K2, HDAC8, THTPA, COPS3, PRKCSH, BCAP31, METRN, S100A12, CERS5, MAT2A, TCEANC2, SELENOW, ZBTB1, RASSF5, NAMPT, SNRPB, GRSF1, DDOST, SERBP1, ZNF677, GPR183, PSMC5, PRORP, CHCHD6, YIF1A, PLIN3, GOSR1, TIMM22, CDA, SNRPF, MGLL, AP4M1, MRPS9, TMTC4, ELAVL1, RPS26, IDH3B, PIH1D1, NOMO1, CEBPA, ARL4C, SBF1, POMP, ALG5, ZNF689, RPS8, SYS1, NCSTN, SNX4, CD83, MRPL58, LYZ, PSTPIP2, SLC60A2, MAP4K5, S100A6, SH3TC1, ATP5MJ, CDKN1B, CD300A, SASH3, AKAP11, SLC1A5, NTAN1, DRAM2, RPS20, NECTIN1, TCF12, BLVRB, CIB1, MFN1, ABRACL, ZNF845, TSPO, SLC1A4, LRCH3, TUBA1B, NPC1, SLC25A13, EWSR1, MYL12A, TMC6, GNA12, TCEA3, RASGEF1A, DERL1, SLAIN1, DCTN6, CLK3, FOS, HDLBP, FAM50A, CHFR, PRPF6, FBLN2, TTYH2, FTL, MGST2, COMMD9, FTSJ1, REX1BD, NGDN, UST, AFF3, CLEC12A, FLT3, CTBP1, MDM2, LSM10, LNPEP, CD74, FKBP5, H2AZ1, NRIP1, GCC2, CHAF1A, RPL39, SUMO1, PPP4R3B, TMEM243, TWF2, HAX1, ICAM1, PHYKPL, PSMB4, MYO1C, VDAC3, RNF169, MRPL15, ZNF28, CFAP97, PSMD7, MAP2K1, CIAPIN1, RAD23B, SNX27, SLC61A1, WDR54, NVL, ATRAID, PRDX4, RRP8, UBASH3B, PRKCB, CISD2, RABL2B, OGT, RAB12, CHN2, NUMBL, UTP18, CCT4, GFM2, DNAJC15, ULK3, CCDC12, SAP30L, FUZ, VASN, PHYHD1, SLC25A35, TAX1BP3, GCLC, LILRA4, COPS5, CDKN2AIP, CYTH4, HLA-DQA2, FBXO7, NME1, GOLM2, PLOD3, RABGAP1, HEXB, MTRFR, LYSET, MTCL2, P4HA1, RCOR3, NSL1, SHMT2, UBAC1, EEF1B2, FMNL3, MBLAC2, RPLP1, PSMB9, CETN3, COPS8, ICAM4, SELENOK, ZNF641, MRPS31, CNOT10, NOL10, TPD52L2, USP10, EIF4A3, USP37, PPM1J, PDCL3, PEBP1, HAPSTR1, CTPS2, SPTLC1, TAGLN2, RPL28, CD226, ZFY, DDB1, TRIM27, USP16, FRMD8, CDC50A, SLC5A3, EIF2B5, POMK, STX7, HSPE1, CPEB3, NDUFA12, GLUL, C1orf53, FAM162A, ATG5, HCK, TMEM186, ACAD9, APBA3, PWWP3A, PHC2, RTF1, TMED10, RAB21, RALGAPA2, FAM167A, RPS9, ILK, TM2D2, PON2, PLD4, MPC1, HLA-DPA1, SCFD2, TMEM258, TMEM176B, UGCG, HLA-C, ECSIT, HSPA9, PSMD11, IGFBP7, PFKFB3, SPG21, SNRPC, ZNF804A, SMYD4, C12orf75, ATP5ME, ODR4, TIMMDC1, LGALS1, THAP11, ZHX1, ELOVL1, TMBIM6, N4BP1, MMAB, ZNF562, PCBP2, HLA-DRA, RASSF1, IMP3, SPAG7, CLEC4C, MTHFD2, CARD11, CARS1, IL4I1, ABI3, MICOS13, TIMM23, LGMN, ITM2C, RWDD1, OSER1, LTK, TMEM41B, SPN, BCL7A, LOC114841035, GMPS, AAR2, ZNF718, STARD7, CCDC91, APH1A, RPL37, MRPL24, RIOK3, RSL24D1, SF3B4, PACC1, SPIDR, SH3GL1, HLA-F, RTN4, NUCKS1, PIK3CG, DDX3Y, RELT, PRDX3, EIF3D, TSG101, SPEN, GADD45B, GTF3C6, TPM1, PLAU, DUSP3, SAMHD1, MCEE, RNPS1, NDUFAF3, ZMAT2, ANKRA2, CYTIP, RBBP7, ATP5IF1, SEH1L, GATAD2A, OTUD4, S100A8, CNIH1, RSRP1, TALDO1, EIF1B, TBC1D10C, POLR1B, MCFD2, TNRC6B, HNRNPA0, ZNF230, JPT1, TMEM109, ANXA11, CIZ1, ESYT2, VKORC1L1, SDF4, ZBTB37, ALG14, TIA1, TKT, TNK2, NDUFV1, RUNX2, VCAN, EZR, NUFIP2, RAN, UPF3A, HYCC1, PDIA6, CINP, SARS2, MAD2L2, RUNX3, S100A9, NAPRT, UEVLD, GTPBP4, GNAI3, TMEM259, AP5S1, RCN2, ELOC, RAB2B, DICER1, P4HTM, TIMM10B, VEGFB, IKBIP, GTF2B, GNPAT, KCTD3, SARAF, PLAC8, GPX1, SEL1L3, CCDC32, LDLRAP1, PPP1R14A, HSF2, RAB5IF, UBE2E1, HACD2, RBM48, RMND1, ARHGAP5, HINFP, SLC38A6, CSNK1D, SMC1A, CLEC10A, RPS4Y1, PLS3, GON7, UQCR11, UBXN7, CD22, LITAF, CRLF3, ANXA2, MEI1, UQCRQ, CCDC66, JADE1, ADGRE5, ADCK2, IER2, TRMT2B, MRPS15, TCF20, CPSF7, SUSD6, LARP4B, XRCC5, TMEM170B, SCAMP4, TMEM176A, NOTCH2NLC, ZNF708, NFATC2, SCRN1, FCN1, GSTM2, BLM, NIT2, PARP8, ISG15, WDR3, SMIM26, EPHB1, MPZL3, IL18BP, HSD17B11, RPL34, EDEM3, PHIP, GMFG, ITSN1, MIGA1, VPS9D1, PNN, SLC25A14, IRF8, SDHAF3, CFAP410, CCT5, EEF1A1, SLAMF7, COQ4, THUMPD3, YWHAQ, COL9A2, WDR41, TAF10, HNRNPAB, GSDMD, SIGLEC6, TCTN3, U2AF2, RABEP2, UNC50

Column: IRNF_A_2581506_SM9226.xlsx-Table_S2-Supplementary_Table_S2_Customized_gene_set_score
Genes (81): FASLG, PTTG1, TNFRSF1B, BST2, VCAM1, DNPH1, SNAP47, PARK7, GPR25, ACP5, PRDX3, ITGAE, CTLA4, ATP6V1C2, CD38, STMN1, UBE2L6, HMGN1, CKS2, RGS1, RANBP1, RGS2, CD63, PDCD1, KRT86, MYO7A, IFI35, CTSD, GALM, FABP5, GZMB, SIRPG, IDH2, PRDX5, SAMSN1, CXCR6, HLA-DRB5, ITM2A, TPI1, SYNGR2, HLA-DRA, SARDH, LAYN, CD7, COTL1, SIT1, TOX, CXCL13, IFNG, TNFRSF9, NDFIP2, COX5A, SNRPB, CCL3, DDIT4, DUSP4, TNFRSF18, PSMC3, PSMD4, ENTPD1, PDIA6, HAVCR2, CDK2AP2, ISG15, RBPJ, DYNLL1, APOBEC3C, PSMD8, TNIP3, TIGIT, PSMB3, FKBP1A, ANXA5, CD82, RAB27A, PHLDA1, CCND2, IGFLR1, CD27, KRT81, LAG3

Column: IRNF_A_2581506_SM9226.xlsx-Table_S2-Unnamed_1
Genes (36): GZMH, CD8B, IFNG, MTOR, PRF1, PDCD1, ZAP70, GZMK, GZMB, BCL2, LCK, GRAP2, CD69, CTLA4, ITK, TNF, NFKB1, RELA, TNFSF10, CD8A, GZMA, CD3E, LAG3, AKT1, TIGIT, VAV1, FASLG, CD247, CD28, NFATC2, ICOS, LAT, AKT2, CD3D, CD3G, NFATC1

Column: IRNF_A_2581506_SM9226.xlsx-Table_S2-Unnamed_2; IRNF_A_2581506_SM9226.xlsx-Table_S2-Unnamed_7
Genes (12): KLRB1, GNLY, KLRD1, GZMB, IFNG, NKG7, PRF1, CTSW, GZMH, GZMA, KLRK1, CST7

Column: IRNF_A_2581506_SM9226.xlsx-Table_S2-Unnamed_5
Genes (37): CCL4, CD200, ITM2A, DTHD1, RBPJ, RNF19A, RGS1, RGS2, CREG1, BTLA, SMCO4, IL6ST, PTPN13, IL21, PDCD1, TNFSF8, MYO7A, ZBED2, SRGN, ALOX5AP, YWHAQ, COTL1, IFNG, CXCL13, NAP1L4, NR3C1, IRAG2, DUSP4, MTHFD2, SNX9, TMEM243, LIMS1, FKBP5, CTLA4, ITPR1, TOX, ID2

Column: IRNF_A_2581506_SM9226.xlsx-Table_S2-Unnamed_6
Genes (40): PDCD1, IL10, BCL2, TIGIT, IL5, ICOS, TGFB1, NFATC2, AKT2, LAG3, IL17A, CD3E, RELA, AKT1, CD247, LCK, NFKB1, LAT, GRAP2, VAV1, IL17F, GATA3, ITK, IL4, CTLA4, MTOR, CD3D, IL12RB2, CD4, CD28, RORC, FOXP3, TBX21, NFATC1, CD69, CD3G, IL13, IL2RA, ZAP70, IFNG

Column: IRNF_A_2581506_SM9226.xlsx-Table_S2-Unnamed_10
Genes (23): IRF5, CCL4, CCL2, TNF, CSF2, STAT1, CCL5, CCL3, CXCL11, IL6, CXCL10, IL12B, RELA, IL23A, CXCL8, STAT3, IL12A, IL1B, NLRP3, CXCL9, NFKB1, TLR4, TLR2

Column: IRNF_A_2581506_SM9226.xlsx-Table_S2-Unnamed_11
Genes (9): TGFB1, CD163, STAT6, IL10, CD274, IL1RN, ARG1, MRC1, PPARG

Column: IRNF_A_2581506_SM9226.xlsx-Table_S2-Unnamed_12
Genes (39): HLA-C, PSMB10, CD274, HLA-DRB1, CTSL, CLEC4A, CD83, PDCD1LG2, HLA-DPB1, TAP1, CD40, LILRB1, IFNGR2, CD74, CD80, PSMB8, CIITA, HLA-G, CLEC7A, LAMP2, HLA-A, TAP2, CTSB, HLA-DRB5, HLA-DRA, SEC61A1, CD86, HLA-DQB1, HLA-DQA1, IFNGR1, HLA-DPA1, HLA-B, ERAP1, PSMB9, CTSS, LILRB2, B2M, ERAP2, LAMP1

Column: IRNF_A_2581506_SM9226.xlsx-Table_S3-Supplementary_Table_S3_Genes_differentially_expressed_in_the_CD8_T_cell_subpopulation_between_patients_who_experienced_acute_kidney_injury_or_not
Genes (305): RPS29, ANGPTL6, MT-ND1, RESF1, NOP56, RGS10, PAQR8, FKBP5, PGGHG, CD3G, MT-ND5, CTDSP2, SERPINB6, DDX5, MCL1, TIPE2, SFPQ, FOXP1, BTN3A2, VSIR, SORL1, GIMAP4, ILF2, STK4, TXK, ADAM10, MT-ATP6, RASA3, ZFP36, LFNG, MPLKIP, CTC1, LENG8, DDX39A, CCR7, YIPF4, CAPN2, DERL2, MKNK2, RBL2, AKNA, FLOT1, GIMAP7, CD248, TRABD2A, CAMK4, MT-CO2, RPLP0, NUDT2, LAMTOR5, SELL, PNRC1, GBP5, MED28, H4C3, ATP8B2, PRAG1, HERC1, KLF6, KLF3, PHYKPL, PCSK1N, CD53, IMP3, STAT1, S100A11, C14orf119, RFLNB, CCT8, ARMH1, RPS19, CTSA, S1PR1, TXNIP, RPS27L, RNASET2, SERINC1, RRAGA, MYH9, FUS, PTGER2, MT-CO1, SLA, CD2BP2, ETS1, C11orf21, PCSK7, SPN, TBC1D10C, GNAS, FASTKD4, ARHGEF3, TUBB, LRRN3, MT2A, PAG1, RASGRP2, PIM1, LNPEP, ID2, ITGA6, ST3GAL1, STRAP, IL7R, LEF1, RIPOR2, BCL11B, ATF6B, H1-2, TRMT112, DOCK10, DCK, PA2G4, CYTIP, GIMAP2, CD99, YBX3, SPOP, TAP1, H3-3A, CERK, EXOC4, FKBP11, UBL5, HLA-B, SEMA4D, ICAM3, ATP5MF, DPYD, DDOST, SCML4, NOSIP, BTG1, TAPBP, ARMC8, CLEC2D, TGFBR2, DENND2D, CCNL2, RAN, RASSF3, NAA38, SERPINB9, UHMK1, PIK3IP1, WDR82, HECA, LIX1L, PLCG1, NFATC3, DHX15, DSEL, MRPL36, SATB1, PDK1, SAMHD1, TM2D3, SLFN5, EEIG1, ATM, ZFP36L1, FGD3, CELF2, RGS14, NDUFS5, MT-ND4L, PHB2, TNRC6B, RNF149, RGCC, CERS6, TSPAN32, H1-4, VPS13C, HSP90B1, KLF2, SON, SLC38A1, DGKZ, GSTM1, TAGAP, GZMM, CD47, RSRP1, IRF1, RNPC3, THEMIS, SH3YL1, CITED4, EIF5B, SERBP1, CISH, TPT1, AIF1, PRDX3, ASTE1, CCND3, JUN, MLX, RPL13A, MT-CYB, BACH2, BPTF, BCL9L, MT-ATP8, CD247, TPP2, HSPA8, TUBA4A, CSNK2A2, SP100, S1PR4, CCT3, RPLP1, TMEM131L, NCK2, ARHGAP45, GIMAP1, NDUFA1, CLTA, TWF2, ADGRE5, NME4, TMEM123, GBP1, RSRC2, TSPAN14, ELF2, CTNNB1, FAM76B, HSPA5, TIA1, EEF1D, LBH, CD8A, FBXO32, CENPK, LDHB, RETREG1, NUAK2, RASA1, CDC42, DDIT4, APPBP2, ACTN1, H3-3B, THEMIS2, IKZF1, RPS10, ARL4C, ARHGAP30, ZNF76, CYFIP2, BAX, ZNFX1, COG5, RBPJ, PRKCH, RASSF5, SRSF3, TMEM259, MYC, DUSP1, PLCL2, PCED1B, BRD2, RAPGEF6, CDC42SE1, HCFC1, H1-10, JUND, GART, H1-3, TBCC, PRF1, ARHGAP15, FCMR, RASA2, APBA2, ZFP36L2, NAP1L4, ITGA4, CIAPIN1, LARP4B, TRAT1, RPS26, EZR, MT-CO3, RPA2, BTN3A3, PIK3CD, ARHGEF1, ITK, CNST, GIMAP5, EIF1, PAXX, FBLN5, GRAP2, PPM1M, SERINC5, CTSW, TKT, DGKA, SNX9
